Gene lists read by software from the paper's tables and supplementary files (Rummagene). Names were converted to human gene symbols, whatever the organism studied; row order is not kept.

Genes (10): CCDC170, DLC1, FBP1, HK2, NCAM1, NYAP2, PROM1, RARRES2, RCAN1, RNF8
Column: ajmg0165-0428.nxml--Closest_gene
Caption: OR = 1.5 and 57% power at genome-wide significance. No SNP reached genome-wide significance (Table**II**)  Fixed Effects Meta-Analysis of RADIANT, GSK-Munich, and BACCs results in an Additive Genetic Model Showing the Most Significant SNP From Each Genomic RegionORRARRES2PROM1NCAM1HK2RCAN1RNF8DLC1CCDC170FBP1NYAP2

Genes (19): ABCG1, ABI3BP, ACP1, BDNF, COMT, CRHR1, DNMT3B, GABRG2, GRIA3, GRIK2, HTR2A, LRRTM4, NGFR, NTRK2, SLC1A2, SLC4A4, SLC6A4, TPH1, TPH2
Column: ajmg0165-0428-sd10.docx-0-Table_SI_Selected_genes_and_results_of_the_candidate_association_study

Paper: PMC4309466
